Paper: PMC12837101 (part 4 of 7)
Gene lists read by software from the paper's tables and supplementary files (Rummagene). Names were converted to human gene symbols, whatever the organism studied; row order is not kept.

Column: 13287_2025_4843_MOESM6_ESM.xlsx-c10-Genes
Genes (1154): AAK1 AASS ACAA2 ACAT2 ACBD3 ACLY ACOT7 ACTN1 ACTN4 ACTR2 ACVR2A ACVR2B ADAM10 ADAMTS6 ADGRV1 ADH5 ADISSP ADRM1 ADSL AFF4 AGRN AGTRAP AHCY AHNAK AIF1L AKAP12 AKAP9 AKIRIN1 AKR1A1 AKR1B1 ALCAM ALDH7A1 ALPL AMD1 AMOT AMOTL1 AMOTL2 ANK3 ANKRD12 ANKS1A ANP32E ANXA1 ANXA2 ANXA3 ANXA5 AP1S2 AP2M1 APEX1 APLP1 APOE APP APRT ARCN1 ARF1 ARF4 ARHGAP29 ARHGAP5 ARID3A ARID5B ARL1 ARL2 ARL5B ARL6IP1 ARL6IP5 ARLN ARMCX3 ARMCX6 ARPC2 ARPC3 ARPC5 ARRDC3 ARRDC4 ASPM ASRGL1 ATIC ATOX1 ATP1B1 ATP1B3 ATP2B1 ATP2B4 ATP5F1A ATP5F1B ATP5F1E ATP5MK ATP5PO ATP6V0E1 AURKA AURKAIP1 AURKB AUTS2 B2M B4GALT1 BAG1 BANF1 BASP1 BAX BBX BCAM BCL11A BCL2L12 BEX1 BIRC5 BMERB1 BMPR2 BNIP3 BNIP3L BOC BOD1 BOD1L1 BSG BTG1 BTG2 BUB1B BUB3 C1QBP CA14 CACYBP CALD1 CALM1 CALM2 CALM3 CALU CAMK2D CAPG CAPN2 CAPZB CARHSP1 CAST CBX5 CCDC186 CCDC34 CCDC80 CCDC85B CCDC88A CCN1 CCNA2 CCNB1 CCNB1IP1 CCNB2 CCND1 CCND2 CCNG1 CCNG2 CCNL1 CCSER2 CCT2 CCT3 CCT4 CCT5 CCT6A CCT7 CCT8 CD164 CD320 CD46 CD63 CD9 CD99 CDC123 CDC20 CDC42 CDC42EP3 CDC42EP5 CDC42SE1 CDC50A CDCA7L CDH1 CDH2 CDH3 CDH6 CDK1 CDK6 CDKN1A CDKN3 CDON CDT1 CDV3 CECR2 CENPE CENPF CENPH CENPM CENPN CENPV CENPW CENPX CFAP298 CHAF1A CHCHD10 CHCHD3 CHD3 CHD7 CHEK1 CKAP2 CKB CKS1B CKS2 CLDN4 CLDN7 CLINT1 CLIP1 CLNS1A CLSPN CLU CMIP CNBP CNTNAP2 COA4 COBLL1 COL17A1 COL18A1 COL1A1 COL1A2 COL2A1 COL3A1 COL4A1 COL5A1 COL5A2 COL6A1 COL6A2 COMMD4 COPA COPB1 COPB2 COPRS COX20 COX5A CPSF6 CRABP1 CRABP2 CRACR2B CRB2 CREB3L2 CRMP1 CSE1L CST3 CTNNB1 CTNND1 CTPS1 CTSB CTSV CTXN1 CUX1 CXADR CXCL14 CXXC5 CYB5A CYC1 CYCS CYP1B1 DACH1 DAPL1 DAZAP1 DAZAP2 DBF4 DBI DCUN1D5 DDX21 DDX39A DEK DHCR24 DHCR7 DHFR DHX9 DKC1 DLGAP5 DLK1 DNAJC1 DNAJC19 DNMT1 DNMT3B DNPH1 DPPA4 DPYSL2 DPYSL3 DSC2 DSE DSG2 DSP DST DSTN DTD1 DTYMK DUT DYNLL2 EBP ECI1 ECT2 EEA1 EEF1B2 EEF1E1 EEF2 EFHD2 EFNA5 EFNB2 EGFR EGR1 EHMT2 EIF1 EIF1AX EIF3B EIF3I EIF3K EIF3L EIF4B EIF4EBP1 EIF5 EIF5A ELF1 EML1 EMP2 EMP3 ENO1 ENO2 ENTPD4 EPCAM EPN2 ERBB3 ERG28 ERGIC2 ERICH1 ERP29 ETHE1 EXOSC8 EZR FABP5 FABP7 FADS1 FADS2 FAM114A1 FAM161A FAM162A FAM3C FANCD2 FARP1 FASN FBL FBLN1 FBXO5 FDFT1 FDPS FEN1 FGF2 FGFBP3 FGFR1 FILIP1L FKBP14 FKBP1A FKBP3 FKBP4 FKBP8 FLNA FLNB FMR1 FN1 FNDC3B FOS FOSB FOXH1 FOXM1 FRAT2 FREM2 FRMD6 FSTL1 FTH1 FUS FUT8 FZD3 FZD5 G3BP1 GABRP GADD45GIP1 GALNT2 GAPDH GCAT GCSH GET3 GFPT1 GGCT GINS2 GJA1 GLO1 GLRX5 GLS GMNN GMPS GNAI2 GNAS GOLGA2 GOLGA3 GOLGA4 GOLGB1 GPATCH4 GPC1 GPC3 GPC4 GPI GPM6A GPM6B GPX4 GPX8 GRN GSN GSTK1 GTF3C6 GTSE1 GUK1 GULP1 GYPC H1-10 H2AJ H2AX H2AZ1 H2AZ2 H3-3A H3-3B H4C3 HACD3 HCFC1R1 HDGF HDLBP HEBP1 HEBP2 HELLS HERPUD1 HES5 HES6 HIP1 HLA-E HMGA1 HMGB1 HMGB2 HMGB3 HMGCR HMGCS1 HMGN2 HMGN5 HMMR HMX1 HNRNPA1 HNRNPA2B1 HNRNPAB HNRNPD HNRNPF HNRNPK HNRNPM HNRNPR HNRNPU HOMER2 HSP90AA1 HSP90AB1 HSPA4 HSPA8 HSPA9 HSPB1 HSPD1 HSPE1 HTRA1 ID1 ID2 IDH1 IDI1 IDS IER2 IER3 IER5L IFITM2 IGDCC3 IGF1R IGF2BP1 IGF2BP3 IGFBP2 IGFBP3 IGFBP5 IGFBP7 IGSF3 IKZF2 ILF2 ILF3 IMP3 IMPA2 IMPDH2 IPO5 IQGAP1 IRS2 ISOC2 ITGA6 ITGAV ITGB1 ITGB6 ITM2B ITM2C ITPRID2 IVNS1ABP JADE1 JAG1 JAK1 JARID2 JPT1 JUN JUP KCNQ2 KDELR2 KDM6B KHDRBS1 KIAA1217 KIF11 KIF20B KIF22 KIF5C KLF6 KLHL23 KMT2C KNSTRN KPNA2 KRT10 KRT18 KRT19 KRT8 KTN1 L1TD1 LAMA5 LAMB1 LAMC1 LAMP1 LAMP2 LAMTOR1 LAPTM4A LAPTM4B LARS1 LDAF1 LDHA LDHB LEPROT LGALS3 LHFPL6 LHX2 LIMA1 LIMS1 LIN28A LMNA LMNB1 LMO4 LOXL1 LPP LRP1 LRP2 LRRN1 LSM2 LSM4 LY6E LYAR MAB21L1 MACIR MAD2L1 MAD2L2 MAGED1 MAGED2 MAML2 MAP1B MAP2 MAP2K6 MAPK10 MARCKSL1 MAT2A MAZ MBD2 MBNL1 MBNL2 MCL1 MCM3 MCM4 MCM5 MCM6 MCM7 MDFI MDH1 MDK MDN1 MED10 MED13L MEIS2 MEST METRN METRNL MFGE8 MGST1 MID1 MIMS2 MINDY2 MIS18A MIS18BP1 MKI67 MND1 MPDZ MRPL11 MRPL12 MRPL15 MRPL20 MRPL37 MRPL42 MRPS12 MRPS26 MRPS34 MRPS7 MRTO4 MSH2 MSH6 MSI1 MSI2 MSMO1 MT-CO2 MT-CO3 MT-CYB MT-ND1 MT-ND5 MTCH2 MTHFD2 MTR MXD4 MYBL2 MYEF2 MYH9 MYL12A MYL12B MYL6 MYL6B MYL9 MYO10 MYO6 MZT1 N4BP2L2 NAE1 NAGK NASP NAV1 NAV2 NCAM1 NCAPG NDFIP2 NDUFA1 NDUFAB1 NDUFB10 NDUFB8 NDUFS3 NDUFV2 NF1 NFAT5 NFE2L2 NFKBIA NHP2 NKTR NME1 NME4 NOB1 NOP56 NOP58 NOTCH3 NPC2 NPEPPS NPM1 NPM3 NQO2 NR2F2 NR2F6 NR6A1 NSA2 NSD2 NT5DC2 NTHL1 NUCKS1 NUCLEOLIN NUDC NUDT1 NUDT15 NUF2 NUP62 NUSAP1 OAZ2 ODC1 OPTN ORC6 OST4 OTX2 OXR1 P4HA1 P4HA2 P4HB PA2G4 PAFAH1B3 PAICS PALLD PAPSS1 PARK7 PARP1 PATJ PAWR PAX6 PBX1 PCDH18 PCDH9 PCLAF PCNA PCSK1N PDAP1 PDCD2 PDGFA PDGFC PDLIM1 PDLIM2 PDLIM4 PDXDC1 PEBP1 PEG10 PERP PFN1 PFN2 PGAM1 PGD PGK1 PGM3 PGP PGRMC1 PHACTR2 PHB1 PHB2 PHC1 PHGDH PHLDA3 PIH1D1 PIK3R1 PIMREG PJA2 PKDCC PKM PKN1 PLAAT3 PLCH1 PLCXD1 PLD3 PLEKHJ1 PLK1 PLK2 PLOD1 PLPP3 PLS3 PLTP PMEL PMF1 PNRC1 PODXL POLD2 POLR2H POLR3G POLR3K PON2 POP7 POU2F1 POU5F1 PPA1 PPAT PPDPF PPFIBP1 PPIA PPIB PPIC PPIL1 PPM1G PPP1CA PPP1CB PPP1CC PPP1R12A PPP1R14B PRDM2 PRDX1 PRDX2 PRDX3 PRELID1 PRKAR2B PRKDC PRMT1 PRPS1 PRRC1 PRRG4 PRSS8 PSAT1 PSIP1 PSMA2 PSMA3 PSMA7 PSMB1 PSMB2 PSMB3 PSMB5 PSMB6 PSMB7 PSMC3 PSMC4 PSMC5 PSMD11 PSMD2 PSMD7 PTBP3 PTGES3 PTGFRN PTK7 PTMA PTMS PTN PTPN14 PTPRF PTPRZ1 PTTG1 PXN RAB11FIP1 RAB13 RAB1A RAB25 RAB2A RAB31 RAB3B RAB9A RABAC1 RAC3 RAD51AP1 RAN RANBP1 RARRES2 RAX RBFOX2 RBM5 RBM8A RBMX RBP1 RBPJ RBPMS2 RCN2 RCOR2 REEP5 RFC2 RFC4 RHOB RHOBTB3 RHOC RIDA RND2 RND3 RNF130 RNF19A RNF217 RNF5 RNPS1 ROBO1 RPA2 RPA3 RPL27A RPL3 RPL31 RPL34 RPL37 RPL37A RPL38 RPL39 RPL39L RPL4 RPL8 RPLP0 RPS2 RPS27 RPS29 RPS3 RPS5 RPS9 RPSA RRAS RRBP1 RRM1 RRM2 RRP1B RSL1D1 RSRP1 RTN3 RUVBL1 RYK S100A10 S100A11 S100A16 S100A6 SALL2 SALL4 SAT1 SCD SCD5 SCUBE3 SDC4 SEC11C SEC22B SEC24D SEC31A SEC61B SEC61G SELENOH SELENOM SELENOP SEMA3C SEMA3D SEPHS1 SERBP1 SERF2 SERINC5 SERPINE2 SERTAD2 SESN3 SET SF3A3 SFPQ SFRP1 SFRP2 SGO1 SGO2 SH3PXD2A SH3YL1 SHISA2 SHMT2 SHTN1 SINHCAF SIPA1L2 SIVA1 SIX3 SIX6 SKIL SLC16A1 SLC25A3 SLC25A37 SLC25A39 SLC25A5 SLC25A6 SLC2A1 SLC2A3 SLC38A2 SLC39A1 SLC44A2 SLC6A8 SLIRP SLITRK6 SLK SMARCA1 SMARCA5 SMARCC1 SMC3 SMC4 SNRNP25 SNRNP40 SNRPA SNRPA1 SNRPB SNRPC SNRPD1 SNRPD3 SNRPG SNRPN SNX3 SORBS2 SORBS3 SOX2 SOX6 SOX9 SPARC SPATS2L SPINT1 SPINT2 SPOCK1 SPTAN1 SPTBN1 SQLE SRI SRM SRP9 SRSF10 SRSF2 SRSF3 SRSF7 SRSF9 SSB SSBP1 SSNA1 SSR4 SSRP1 STARD10 STIP1 STMN1 STOML2 STON2 STRBP SUCO SULF1 SULF2 SUMO1 SUPT16H SURF2 SVIL SYT1 TACC3 TAF1D TAGLN TAGLN2 TALDO1 TANC2 TAX1BP1 TBCB TCAF1 TCEAL9 TCF25 TCP1 TERF1 TES TET2 TFAP2A TFAP2B TFDP2 TFG THRAP3 THY1 THYN1 TIMCC TIMELESS TIMM13 TIMP2 TK1 TKT TLN1 TLN2 TMED10 TMED3 TMED9 TMEM106C TMEM123 TMEM14B TMEM263 TMEM54 TMEM97 TMF1 TMOD3 TMPO TMSB10 TMSB15A TMSB4X TMX1 TNFRSF12A TNRC6C TOMM22 TOMM40 TOP2A TOX3 TPBG TPD52L1 TPI1 TPM1 TPM4 TPT1 TPX2 TRAP1 TRIM28 TRIM56 TRIM71 TRPM3 TRPS1 TSC22D2 TSPAN13 TSPO TSR1 TTC3 TTYH1 TUBA1A TUBA1B TUBA1C TUBB TUBB2A TUBB2B TUBB4B TUFM TXNDC17 TXNIP TYMS UBA2 UBA6 UBB UBE2B UBE2C UBE2E3 UBE2H UBE2J1 UBE2L6 UBE2N UBE2S UBE2T UBL3 UCHL1 UCP2 UFL1 UFM1 UGCG UGP2 UNG UPF3B UQCRFS1 UQCRH USP44 USP47 UTRN UVSSA VAMP8 VCAN VGLL4 VMP1 WASF2 WDHD1 WDR18 WDR54 WDR74 WFDC2 WLS WNK3 WNT6 WSB1 WWTR1 XRCC5 XRCC6 XRN2 YAP1 YBX1 YEATS4 YIPF5 YPEL5 YTHDF2 YWHAB YWHAE YWHAH YWHAQ YWHAZ ZEB1 ZFHX3 ZFP36L1 ZFP36L2 ZIC2 ZIC5 ZKSCAN1 ZNF217 ZNF219 ZNF503 ZNF511 ZNF83 ZNF91 ZWINT

Column: 13287_2025_4843_MOESM6_ESM.xlsx-c11-Genes
Genes (1144): ABAT ABI2 ABRACL ACADVL ACAT2 ACLY ACOT7 ACTB ADAM17 ADD3 ADGRL3 ADGRV1 ADI1 ADISSP ADRM1 AFF4 AGO3 AGPAT4 AHCY AHI1 AHNAK AIF1L AK4 AKAP9 AKR1A1 AKR1B1 AMD1 ANAPC16 ANKRD12 ANKRD26 ANXA2 AP1M2 AP1S2 AP2M1 AP2S1 AP3S1 APC APEX1 APLP1 APLP2 APOE APP APRT ARF1 ARGLU1 ARHGAP5 ARHGEF9 ARID3A ARID4A ARID4B ARL1 ARL4A ARL4C ARL6IP5 ARMCX3 ARPC1A ARPC5L ARX ASAH1 ASPM ATAD1 ATF7IP ATIC ATM ATN1 ATP11A ATP11C ATP1B2 ATP2B1 ATP5F1A ATP5F1B ATP5F1E ATP5MC1 ATP5PO ATP6AP2 ATRX ATXN2 AURKAIP1 AURKB B4GAT1 BAMBI BANF1 BAX BBIP1 BBX BCL2 BCL2L12 BDH2 BID BIRC5 BLTP1 BMP7 BNIP3L BOC BOD1L1 BRI3 BRWD1 BTF3 BTG1 BTG3 BUB3 C12orf75 C12orf76 C1QBP C1orf21 C5orf24 C9orf72 CA2 CACHD1 CACYBP CALCOCO2 CALM2 CALU CAMK2D CAP2 CAPZB CARHSP1 CCDC186 CCDC82 CCDC85B CCN2 CCNA2 CCNB1 CCNB1IP1 CCNB2 CCND1 CCP110 CCPG1 CCT3 CCT5 CCT6A CCT7 CD24 CD320 CD46 CD47 CD59 CD9 CD99 CDC20 CDCA7 CDH1 CDH2 CDH6 CDK2AP1 CDK4 CDKN1C CDKN3 CDO1 CDON CDT1 CENPE CENPF CENPH CENPM CENPN CENPU CENPX CEP126 CEP290 CEP350 CEP78 CETN2 CFAP36 CFDP1 CFL1 CHAF1A CHD2 CHD9 CHEK1 CHMP2A CHMP5 CHURC1 CIB1 CIB2 CIMAP3 CIRBP CITED2 CKAP2 CKB CKS1B CKS2 CLDN6 CLDN7 CLSPN CLSTN1 CLU CNDP2 CNN2 CNN3 CNTNAP2 CNTNAP3B COL11A1 COL18A1 COL2A1 COL4A1 COL4A2 COL4A5 COL4A6 COL6A1 COL9A1 COLEC12 COMMD4 COMMD6 COPB1 COX4I1 COX5A COX6C COX7A2L CPEB4 CPNE1 CRABP1 CRB2 CREBRF CRISPLD1 CSE1L CSNK1E CST3 CSTPP1 CTBP2 CTNNAL1 CTNNB1 CTNND2 CTPS1 CTSC CTSL CTSV CTXN1 CUL5 CUX1 CYB5A CYCS CYP1B1 CYSTM1 DAAM1 DACH1 DAD1 DALRD3 DAPL1 DAZAP1 DBI DCXR DDAH2 DDR1 DDT DDX17 DDX21 DDX24 DDX39A DECR1 DENND5B DHCR24 DHCR7 DHRSX DHX40 DIXDC1 DKC1 DLGAP5 DLK1 DMD DMKN DMRTA1 DNAJB14 DNAJC1 DNALI1 DNMT1 DNMT3B DPCD DPM3 DPPA4 DPYSL3 DRAM2 DSEL DSTN DTNA DTYMK DUT DYNC2I1 DYNLT1 DYNLT2B EEF1A1 EEF1D EEF1E1 EEF2 EFHC1 EFHD2 EFNA5 EFNB2 EFNB3 EI24 EIF3A EIF3B EIF3E EIF3K EIF3L EIF4A1 EIF4A2 EIF4EBP1 EIF5A ELOB EMC2 EMG1 EMX2 ENO1 ENO2 EPCAM EPHA7 ERLEC1 ESD EVI5 EXOSC5 EXT1 FABP5 FABP7 FAM107B FAM171B FAM204A FAM217B FAM227A FAM229B FASN FAT1 FBL FDFT1 FDPS FEN1 FERMT2 FEZF2 FGFBP3 FGFR2 FHL1 FIBP FIGN FJX1 FKBP1A FKBP3 FKBP4 FNBP1L FNDC3A FNDC3B FOXH1 FRA10AC1 FRAT2 FSIP2 FUS FXYD5 FZD1 FZD3 FZD5 GADD45GIP1 GAPDH GAS6 GATAD1 GCC2 GCNT1 GCSH GDF11 GDF7 GDI2 GET1 GGA2 GGCT GGH GINS2 GJA1 GLI3 GLIS3 GLT8D1 GMNN GNL3 GNPNAT1 GOLGA2 GOLGA4 GOLGA8B GOLGB1 GOLIM4 GOLM1 GOLM2 GON4L GPATCH2L GPATCH4 GPBP1 GPC3 GPC4 GPX7 GRTP1 GTF2H5 GTF2I GTSE1 GUK1 GULP1 GYG1 H1-0 H1-2 H2AX H2AZ1 H3-3B H4C3 HELLS HES1 HES4 HES6 HIF3A HIPK1 HIPK2 HLA-C HMGA1 HMGB1 HMGB2 HMGB3 HMGN2 HMMR HMX1 HNRNPA1 HNRNPAB HNRNPD HNRNPM HOMER2 HPS4 HSD17B10 HSP90AB1 HSPA8 HSPA9 HSPB1 HSPD1 HTRA1 HYCC1 IAH1 IBTK ID1 ID2 ID3 ID4 IDH1 IDS IER2 IFI27L2 IFT20 IFT22 IFT38 IFT43 IFT57 IFT74 IFT81 IFTAP IGF1R IGFBP5 IK IL17RD ILF2 IMP3 IMPA2 IMPDH2 ING2 INTS6 INTU IPO5 IRF2BP2 IRF2BPL ISOC2 ITGA6 ITGB5 ITM2B JADE1 JAG1 JPT1 JUND KAT6A KDM3A KDM5B KIAA0232 KIDINS220 KIF11 KIF1B KIF20B KIF21A KIF3A KIF5B KLHDC8B KLHL24 KMT2A KMT2E KMT5B KPNA2 KPNB1 KRT18 KRT19 KRT8 L1TD1 LAMA1 LAMP2 LAMTOR3 LAPTM4B LDHA LDHB LENG8 LGI1 LGR4 LIN28A LITAF LIX1 LMAN1 LMNB1 LMX1A LPIN2 LPP LRATD2 LRRFIP2 LRRIQ1 LRRN1 LSAMP LSM3 LSM4 LTBP4 LUC7L3 LY6H LYAR LYPD1 MAB21L1 MACF1 MAD2L1 MAD2L2 MAF MAGED1 MAP1B MAP1LC3A MAP2 MAP3K13 MAP4 MAP6 MAP9 MAPK10 MARCKS MARCKSL1 MBNL2 MCFD2 MCM3 MCM4 MCM5 MCM6 MCM7 MDH2 MEAF6 MED13L MED28 MEIS2 MEST METRN METRNL MFAP2 MFGE8 MFHAS1 MGST1 MIB1 MID1 MIS18A MIS18BP1 MKI67 MKLN1 MLEC MLF1 MLLT1 MMRN1 MND1 MORN2 MRPL11 MRPL12 MRPL14 MRPL15 MRPL20 MRPL33 MRPL37 MRPL51 MRPS12 MRPS15 MRPS34 MRPS6 MSX1 MT-ATP6 MT-CO1 MT-CO2 MT-CO3 MT-CYB MT-ND1 MT-ND4 MT-ND4L MTCH2 MTHFD2 MXI1 MYBL2 MYCN MYEF2 MYL9 MYO10 MYO6 N4BP2 N4BP2L2 NAA38 NANS NASP NAV1 NCAM1 NCAPG NDFIP1 NDUFA1 NDUFA3 NDUFA5 NDUFAF3 NDUFB10 NDUFB3 NDUFV2 NEBL NELL2 NEO1 NF1 NFIA NHP2 NHSL1 NICOL1 NKTR NLRP1 NME1 NME3 NME4 NOLC1 NOP53 NOP56 NOP58 NOTCH2 NPEPPS NPM1 NPM3 NQO2 NR2F1 NR2F2 NR2F6 NR6A1 NT5DC2 NTHL1 NUCB2 NUCKS1 NUCLEOLIN NUDC NUDT1 NUDT4 NUSAP1 ODC1 ODF2L OLFM3 ORAI2 ORC6 OSBPL1A OTX2 OXR1 P4HA1 P4HTM PA2G4 PABPC1 PABPC4 PABPN1 PAFAH1B1 PAFAH1B3 PAICS PAIP2 PAK2 PALLD PALS1 PAM PAPOLA PARD6B PARP1 PAX6 PAXBP1 PCDH9 PCDHB2 PCLAF PCM1 PCNA PCSK1N PDCD4 PDE4DIP PDLIM1 PDLIM2 PDLIM7 PDPN PEBP1 PEG10 PEX2 PFDN5 PFN1 PFN2 PGAM1 PGAP1 PGD PGK1 PHB1 PHB2 PHC1 PHF6 PHGDH PHTF1 PIAS1 PIMREG PJA2 PKDCC PKM PLAAT3 PLAGL1 PLCXD1 PLD3 PLEKHA5 PLEKHG1 PLEKHJ1 PLK1 PLPP3 PLPPR3 PLS3 PLTP PLXDC2 PLXNB2 PMAIP1 PMEL PMF1 PNISR PODXL POLR3G POLR3K PON2 POP7 POU5F1 PPA1 PPIA PPIL4 PPM1G PPP1CA PPP1CB PPP1CC PPP1R14B PPP1R2 PPP1R9A PRCP PRDM16 PRDX1 PRDX4 PRELID1 PRKAA2 PRKAR1A PRMT1 PRMT2 PRPS1 PRRC2B PRRT2 PRSS23 PRTG PSAP PSAT1 PSENEN PSIP1 PSMA2 PSMA7 PSMB2 PSMB3 PSMB5 PSMB6 PSMC5 PSME2 PSMG1 PTGR1 PTMA PTN PTPN13 PTPRA PTPRD PTPRZ1 PTTG1 PYCR1 RAB11FIP1 RAB11FIP2 RAB13 RAB31 RAB34 RAB8B RAC3 RACK1 RAI14 RALGPS2 RALY RAN RANBP1 RARRES2 RASSF8 RAX RBFOX1 RBM12B RBM25 RBM47 RBM5 RBM6 RBM8A RBP1 RBPMS RBPMS2 RCN1 RERE REV3L REXO2 RFC2 RFK RFX3 RHBDD2 RLF RND2 RND3 RNF146 RNMT ROMO1 RPGR RPL10 RPL10A RPL11 RPL12 RPL13 RPL14 RPL15 RPL18 RPL18A RPL19 RPL22L1 RPL28 RPL29 RPL3 RPL36AL RPL38 RPL4 RPL7A RPL8 RPLP0 RPLP1 RPS10 RPS12 RPS18 RPS2 RPS23 RPS27L RPS3 RPS4X RPS4Y1 RPS5 RPS6 RPS7 RPS9 RPSA RRM1 RRM2 RRP1B RSL1D1 RSPO1 RSPO2 RSPO3 RSRC2 RSRP1 RTN4 RTRAF RUFY3 S100A10 S100A11 SAE1 SALL4 SARAF SAT1 SAT2 SCAMP1 SCD5 SCG5 SCOC SCUBE3 SDC2 SDCBP SDK2 SEC11C SEC14L1 SEC23A SEC31A SEC61G SEC62 SECISBP2L SELENOF SELENOK SELENOM SELENOS SEMA3A SEMA3C SEMA5A SEPHS1 SERBP1 SERINC1 SERPINE2 SESN3 SET SFPQ SFRP1 SFRP2 SGCE SGO2 SH3BP5 SHISA2 SHMT2 SHPRH SHROOM3 SHTN1 SIVA1 SIX3 SIX6 SLC16A1 SLC1A5 SLC22A17 SLC25A1 SLC25A3 SLC25A39 SLC25A4 SLC25A5 SLC25A6 SLC2A3 SLC36A4 SLC38A1 SLC38A2 SLC39A1 SLC5A3 SLC7A8 SLIT2 SLIT3 SMAP1 SMARCD2 SMC2 SMC4 SMC5 SMIM14 SNRNP25 SNRPA SNRPA1 SNRPB SNRPD1 SNRPN SNX13 SNX5 SON SOX9 SPAG16 SPARC SPART SPATA6 SPATS2L SPINT1 SPINT2 SPOCK1 SPTAN1 SRGAP1 SRGAP2C SRGAP3 SRM SRP14 SRSF2 SRSF3 SRSF5 SRSF7 SS18L2 SSBP1 STK33 STMN1 STMP1 STRBP SULF1 SUZ12 SYF2 SYNE2 SYNGAP1 SYT1 SYT11 TACC3 TAF7 TAF9 TAGLN TALDO1 TARS1 TASOR TAX1BP1 TBC1D9 TBL1XR1 TCAF1 TCF4 TCOF1 TCP1 TEAD1 TERF1 TFPI TGFBR1 TGIF1 THY1 TIMCC TIMM13 TIMP2 TK1 TKT TLE4 TM2D1 TM9SF2 TM9SF3 TM9SF4 TMBIM4 TMED10 TMED4 TMED7 TMEM106B TMEM106C TMEM263 TMEM59 TMEM67 TMEM88 TMEM9 TMEM97 TMF1 TNRC18 TNRC6B TOMM22 TOMM40 TOP2A TP53 TP53BP1 TPBG TPI1 TPM1 TPM2 TPX2 TRH TRIM2 TRIM24 TRIM28 TRIM71 TRIP11 TRIP12 TRIR TRPM3 TSHZ2 TSPAN18 TSPAN3 TSPAN5 TSPAN6 TTC14 TTC17 TTC3 TTYH1 TUBA1A TUBA1B TUBA1C TUBB TUBB2A TUBB2B TUBB6 TUFM TUSC3 TUT4 TXNDC17 UBE2C UBE2I UBE2N UBE2S UBE2T UBE3D UBL5 UBXN4 UCHL3 UGP2 UNG UQCR10 UQCRH USP34 USP44 USP46 UVSSA VANGL2 VAPA VCP VEGFA VEZT VGLL4 VIM WASF1 WDFY2 WDHD1 WDR1 WDR54 WDR77 WLS WNK1 WNT5A WSB1 XPR1 XRCC5 XRCC6 YBX1 YBX3 YIPF6 YME1L1 YTHDF2 YWHAB YWHAH YWHAZ ZBTB20 ZC3H13 ZC3H6 ZCRB1 ZDBF2 ZEB1 ZFHX3 ZFHX4 ZFP14 ZFP36L1 ZFYVE16 ZHX1 ZIC1 ZIC2 ZIC5 ZKSCAN1 ZMAT3 ZMYM2 ZNF106 ZNF12 ZNF217 ZNF226 ZNF292 ZNF428 ZNF503 ZNF511 ZNF518A ZNF521 ZNF609 ZNF638 ZNF652 ZNF706 ZNF91 ZRANB2 ZSCAN18 ZSWIM6 ZWINT

Column: 13287_2025_4843_MOESM6_ESM.xlsx-c12-Genes
Genes (668): AASDHPPT ABI2 ABRACL ACTB ACTN1 ADAMTS19 ADGRL3 ADGRV1 AGO3 AHI1 AHNAK AK4 AKAP12 AKIRIN1 AKT3 ALCAM ALKBH5 ANK3 ANKRD12 ANP32B ANXA11 ANXA2 ANXA3 AP1M2 AP1S2 APLP1 APOE APP ARF5 ARHGAP10 ARHGAP29 ARHGEF19 ARID1B ARID3A ARID3B ARL4A ARL6IP5 ARLN ASAP1 ASH1L ATM ATP1A1 ATP1B2 ATP1B3 ATP2B1 ATXN2 B2M B3GNT2 BAMBI BAZ1A BAZ2B BCAM BCL11A BEX1 BEX2 BID BMERB1 BMP4 BNIP3 BNIP3L BORCS7 BST2 BTG1 BTG3 C12orf75 CADM1 CALM1 CALM2 CAMK2N1 CAMLG CAPG CAST CBX6 CCDC34 CCDC71L CCDC82 CCDC88A CCNB1IP1 CCNB2 CCND1 CCNL1 CD2AP CD46 CD47 CD63 CD9 CDC42 CDC42SE1 CDCA7L CDH1 CDH11 CDH2 CDH3 CDKN1C CDON CDV3 CEBPZOS CELF2 CENPF CENPW CEP170 CEP290 CGN CHCHD10 CHD7 CHD9 CIRBP CITED2 CKB CKS1B CLDN10 CLDN3 CLDN4 CLDN6 CLDN7 CLIP3 CLU CNN2 CNTFR CNTLN COL11A1 COL2A1 COL4A2 COL6A1 COL9A3 COPS2 COX20 COX8A CRABP1 CRABP2 CRACR2B CRB2 CRMP1 CSNK1E CST3 CTNND1 CTSV CTSZ CTTNBP2 CXCL14 CYB5A CYBA CYP1B1 CYP26A1 DAAM1 DACH1 DAG1 DAPL1 DARS1 DBI DCBLD2 DCP2 DDIT4 DDOST DDX17 DDX24 DENR DERA DHTKD1 DIAPH3 DKK3 DLC1 DLK1 DLX5 DMKN DNAJB6 DNAJC1 DNMT3B DPPA4 DPYSL2 DSC2 DSEL DSG2 DSP DSTN DTD1 DYNC2I1 ECI2 EEF1B2 EFHD2 EFNA1 EFNA5 EFNB2 EGR1 EID1 EIF3L EIF4B ELF3 ELOB ELP4 EMP2 ENO1 ENO2 EPCAM ERP27 ESD ESRP1 ETFB EVA1B EZR F11R FABP5 FABP7 FAM162A FAM229B FAM89A FBLN1 FBXO2 FERMT2 FEZ1 FGFBP3 FHL1 FIGN FNDC3A FOS FOXC1 FOXH1 FREM2 FRMD4A FSCN1 FSTL1 FTL FZD3 FZD5 GABARAPL2 GADD45A GAPDH GAS1 GATA3 GCHFR GDF11 GGCT GLUL GNAI2 GNAS GNPNAT1 GOLGA8B GOLIM4 GOLM2 GPATCH2L GPC3 GPC4 GPI GPM6A GPM6B GPRC5C GPX4 GREB1L GRHL2 GSTA4 GSTO1 GSTP1 GXYLT1 GYG1 H1-0 H1-10 H2AC25 H3-3B H4C3 HACD3 HAPLN1 HEBP1 HEBP2 HES4 HES5 HES6 HIPK2 HLA-B HLA-C HLTF HMGN3 HMX1 HNRNPDL HOMER2 HSP90AA1 HSPB1 IBTK ID1 IDH1 IFITM2 IFT57 IGFBP2 IKZF2 INSIG2 INTU IPO5 IQGAP1 IQGAP2 IRF2BPL IRX2 IRX3 ISL1 ISYNA1 JARID2 JUN JUND KANSL1 KCNK12 KHDRBS3 KIAA1217 KIDINS220 KIF1A KIF1B KIF20B KIF3A KIF5C KLHDC8B KLHL24 KMT2A KMT2E KRAS KRT18 KRT19 KRT8 KTN1 LAMB1 LAPTM4A LDHA LEPROT LGR4 LHX2 LIMD2 LIN28A LITAF LLGL2 LMAN1 LMO4 LPCAT1 LRATD2 LRP2 LTBP4 LUC7L3 LUZP1 LY6E MAB21L1 MAF MAL2 MAP2 MAP2K6 MAPK10 MARCKS MARVELD3 MAZ MDK MEAF6 METRN MGST1 MIB1 MICOS10 MSI1 MSI2 MSL1 MSX2 MT-ATP6 MT-CO2 MT-CO3 MT-CYB MT-ND1 MT-ND2 MT-ND3 MTDH MYEF2 MYH9 MYL12A MYL12B MYL9 MYO6 MZT2B N4BP2L2 NAA38 NASP NAV1 NBEA NCAM1 NDN NDUFA13 NECTIN3 NELL2 NES NHERF1 NICOL1 NKAIN4 NKTR NLRP1 NME3 NOVA1 NPAS1 NQO2 NR2F1 NR2F6 NR6A1 NRIP1 NRP2 NRXN1 NUCKS1 NUDT3 OBSL1 ODC1 ORC6 OVOL2 P4HA1 PABPC1 PAFAH1B1 PAIP1 PAIP2 PALLD PATJ PAWR PAX6 PCDH7 PCDH9 PCNX4 PDGFA PDK1 PDLIM1 PDS5B PEG10 PERP PGAM1 PGK1 PGM1 PHC1 PHF3 PHGDH PHIP PIAS2 PIK3R1 PJA2 PKDCC PKM PKP2 PLAAT3 PLCH1 PLCXD1 PLOD2 PLPP3 PMAIP1 PMEL PNISR POLR1F POLR3G POU5F1 PPIB PPP1R14B PRDM1 PRDX4 PREPL PRKAR1A PRPSAP1 PRRT2 PRSS23 PRSS8 PRTG PTAR1 PTPN13 PTPN14 PTPRA PTPRD PTPRF PTPRZ1 PUF60 PXDN QKI RAB11FIP1 RAB11FIP2 RAB25 RAB31 RAB3B RAI14 RALA RARRES2 RAX RBM33 RBM6 RBPJ RBPMS RCN1 RCN2 RCOR2 RDX REXO2 RFX3 RGS5 RHOBTB3 RLF RNMT RPL10A RPL12 RPL14 RPL15 RPL22L1 RPL26 RPL27A RPL3 RPL37 RPL4 RPL7A RPLP0 RPS16 RPS18 RPS19 RPS2 RPS23 RPS27A RPS4Y1 RPS6 RPS9 RPSA RSBN1 RSRP1 RTN4 S100A11 S100A13 S100A16 S100A6 SALL4 SARAF SAT1 SAT2 SCARB2 SCCPDH SDC4 SEC11A SEC11C SEC61G SEM1 SEMA3A SEMA3E SEMA5A SEPHS1 SERBP1 SERINC1 SERPINB6 SFPQ SFRP1 SFRP2 SFXN1 SH2D4A SH3BGRL SH3BP5 SH3GLB2 SHISA2 SHPRH SHROOM3 SINHCAF SIX6 SKIL SLC16A1 SLC25A6 SLC2A1 SLC2A3 SLC35D2 SLC38A1 SLC39A6 SLC44A2 SLC5A6 SLC7A11 SLC7A2 SLITRK5 SMAD2 SMAGP SNCA SNRPN SNX2 SOD1 SORBS2 SOX2 SOX9 SPAG9 SPARC SPART SPINT1 SPINT2 SPOCK1 SRGAP3 SRI STAP2 STK26 STOM SYDE2 SYT1 SYT11 SYT7 TACSTD2 TAGLN TAGLN2 TBC1D1 TBCA TCF12 TCF25 TCF4 TEAD3 TENM3 TERF1 TERF2IP TFAP2A TFAP2C TFDP2 TGIF2 THY1 TJP1 TLE5 TMEM54 TMF1 TMSB10 TMSB4X TNC TNNT1 TPBG TPI1 TPM1 TPM3 TPM4 TRIM2 TRIM24 TRIM38 TRIM44 TRIM71 TRIM8 TRPM3 TSC22D1 TSPAN3 TSPAN4 TSTD1 TTC14 TTC3 TTYH1 TUBA1A TUBA1C TUBB2A TUBB2B TUT4 TXNIP TYRO3 UCHL1 UGP2 UPF3B USP44 USP9X UTRN VAMP2 VAMP8 VCAN VEGFA VEGFB VIM VPS13C WASF3 WDR54 WFDC2 WLS WNT6 WSB1 YBX3 YPEL2 YWHAB ZEB1 ZEB2 ZFHX4 ZFP36L1 ZFP36L2 ZHX1 ZIC2 ZMYM2 ZNF292 ZNF428 ZNF644 ZSCAN18
